Paper: PMC5613952
Source: Rummagene, which extracts columns of genes from supplementary tables. Genes are given as human symbols even where the study used another organism, and not in the table's order.

Column: NIHMS850268-supplement-Table_S1.xlsx-Sheet1-Gene
Caption: in EVT cells. Co-IP-mass spectrometry further identified 71 MTA3-associated proteins in MTA3 pull-down cells (**Table S1**)
Genes (70): ACIN1, ADNP, AHNAK, ALYREF, ARID1A, ATAD2, BCLAF1, CBX5, CDC5L, CHAF1A, CHAF1B, CHD4, CHTOP, DDX10, DDX17, DDX27, DDX3X, DDX46, DDX5, DLGAP5, G3BP1, GATAD2A, GATAD2B, GTF2I, H2AX, HDAC1, HLTF, HMGA1, HNRNPA1, HNRNPA2B1, HNRNPU, HP1BP3, HSPA8, HSPB1, HSPD1, MBD3, MDC1, MKI67, MPRIP, MTA1, MTA2, MTA3, NONO, NSD3, PAWR, PHF2, PTPN14, RACGAP1, SAFB, SAFB2, SERBP1, SIPA1L3, SLC25A5, SLTM, SMARCA4, SMARCA5, SRP14, SRRM2, SUZ12, TEAD1, THRAP3, TOP2A, TP53BP1, XRCC1, XRCC5, XRCC6, YAP1, YBX1, YY1, ZNF185
